Source: Rummagene, which extracts columns of genes from supplementary tables. Genes are given as human symbols even where the study used another organism, and not in the table's order.

Genes (34): ACKR3, CAPG, CCND2, CD109, CLDN1, CLMB, COL17A1, DSC3, DSG3, DUSP7, FBLN1, FGFBP1, GPNMB, IGFBP6, IL20RB, ITGA6, KRT15, KRT17, KRT5, KRT6A, LGALS7B, NOTCH1, PLP2, PPP1R13L, S100A10, S100A14, S100A2, SERPINB5, SFN, SH3BGRL3, THBD, TIMP1, TP63, TUBB6
Column: media-2.xlsx-Mock-Mock
Caption: defined by cell type (basal, ciliated ionocytes), the majority were undefined (Fig. 2B and **Supplemental table 2**)

Genes (124): AGR3, AKAP14, ALDH1A3, ALDH3A1, ALDH3B1, APOO, ATF3, B9D1, C11orf97, CALM1, CAPS, CAPSL, CAST, CCDC170, CD59, CD74, CEACAM6, CETN2, CFAP144, CFAP276, CFAP90, CFAP95, CIB1, CIBAR2, CIMAP1B, CIMAP3, CIMIP1, CKB, CP, CRIP1, CST6, CTSS, CTXN1, CXCL1, CYP4B1, CYSTM1, DNAAF11, DNAI4, DPCD, DRC1, DRC9, DYNLL1, DYNLRB2, DYNLT1, DYNLT2B, ECRG4, EFCAB10, ENKUR, EZR, FAM216B, FAM229B, FAM81B, GPX4, H2AJ, HIPK1, HLA-DPA1, HLA-DRA, HMGN3, HOATZ, HSP90AA1, IFI27, IFT22, IFT43, IFT57, IGFBP7, IK, KIF9, LRRC23, LRRC46, LXN, LYPD2, MAPRE3, MLF1, MORN2, MORN5, MSMB, MUC5B, NME5, NME7, NQO1, PACRG, PIERCE1, PIGR, PLAAT3, PLAAT4, PLAC8, PPIL6, PRDX5, PRKAR1A, PSCA, PSENEN, RARRES1, ROPN1L, RPA3, RRAD, RSPH1, RUVBL1, SAA2, SCGB1A1, SCGB3A1, SLC34A2, SLPI, SMIM22, SNTN, SOD1, SPA17, SPAG16, SPAG6, SPMIP6, SRI, SSB, STMND1, STOML3, TCTN1, TEKT1, TMEM190, TPPP3, TSPAN1, TSPAN19, TSTD1, UCP2, UFC1, WDR38, WDR54
Column: media-2.xlsx-Mock-Unnamed_1
Caption: defined by cell type (basal, ciliated ionocytes), the majority were undefined (Fig. 2B and **Supplemental table 2**)

Genes (33): AQP3, ATP6V1F, CLCA4, CSTA, FABP5, GLTP, GPX2, IL1RN, KRT16, KRT18, KRT5, KRT7, LAD1, LGALS7, LGALS7B, LY6D, LYPD3, MAOA, PHLDA3, PRKAG2, S100A14, S100A16, S100A2, S100A8, SDC1, SERPINB1, SERPINB13, SFN, SH3BGRL3, SPINK5, SPRR1A, SPRR1B, TIMP1
Column: media-2.xlsx-Mock-Unnamed_2
Caption: defined by cell type (basal, ciliated ionocytes), the majority were undefined (Fig. 2B and **Supplemental table 2**)

Genes (29): ALDH1A3, CEACAM6, CP, CPD, CREB3L1, CTSC, CXCL1, CXCL8, H2AJ, HLA-DMB, LXN, LYPD2, MSMB, MUC5B, NQO1, PI3, PIGR, PRSS23, PSCA, RARRES1, SCGB1A1, SCGB3A1, SLC4A4, SLPI, STEAP4, TMEM45A, UCP2, VMO1, ZG16B
Column: media-2.xlsx-Mock-Unnamed_3
Caption: defined by cell type (basal, ciliated ionocytes), the majority were undefined (Fig. 2B and **Supplemental table 2**)

Genes (204): AGR3, AHSA1, AKAP14, ALDH3A1, ALDH3B1, ANKRD37, ANKRD66, APOO, ARHGAP39, ARL3, ARLN, ATF3, AZIN1, B3GNT7, B9D1, C11orf97, C12orf75, C5orf15, CALM1, CAPS, CAPSL, CARS1, CAST, CCDC170, CCDC181, CCDC33, CCDC60, CCDC74B, CCNO, CD59, CENPM, CETN2, CFAP144, CFAP251, CFAP276, CFAP90, CFAP95, CHORDC1, CIB1, CIBAR2, CIMAP1B, CIMAP3, CIMIP1, CIMIP2B, CKB, CRIP1, CST6, CSTPP1, CTSS, CTXN1, CYB561A3, CYP4B1, CYSTM1, DALRD3, DAW1, DMKN, DNAAF11, DNAAF3, DNAAF6, DNAI4, DNAI7, DNAJB2, DNAL4, DNPH1, DPCD, DRC1, DRC2, DRC9, DYNC2LI1, DYNLL1, DYNLRB2, DYNLT1, DYNLT2B, DYNLT4, ECRG4, EFCAB10, EFHC2, ENDOG, ENKUR, EZR, FAM174A, FAM216B, FAM229B, FAM81B, FBXW9, FOXJ1, FUZ, FXYD3, GADD45B, GET1, GPR162, GPX4, H2AJ, HIPK1, HMGN3, HOATZ, HSP90AA1, HSPBP1, IFI27, IFT22, IFT43, IFT46, IFT57, IGFBP7, IK, INSIG1, IQCE, IQCK, KIF19, KIF9, LAP3, LAYN, LIAT1, LRRC10B, LRRC23, LRRC34, LRRC46, LRRC73, LRWD1, MAPRE3, MATCAP2, MGMT, MLF1, MORN2, MORN5, MTSS2, MYCBP, NAT14, NME5, NME7, NQO1, ODAD2, ODAD4, PACRG, PAIP2, PIERCE1, PIH1D2, PITPNM1, PLAAT2, PLAAT3, PLAC8, PLEKHB1, POLR2I, PPIL6, PPP1R7, PRDX1, PRDX5, PRKAR1A, PSCA, PSENEN, PTGES3, RHPN2, RIIAD1, ROPN1L, RPA3, RRAD, RSPH1, RSPH4A, RUVBL1, RUVBL2, SAA2, SDHC, SKIC8, SLFN11, SMIM22, SMYD2, SNTN, SOD1, SPA17, SPAG16, SPAG6, SPMIP6, SRI, SSB, STMND1, STOML3, STYXL1, TCTN1, TEKT1, TMEM107, TMEM190, TMEM231, TPPP, TPPP3, TSPAN1, TSPAN19, TSTD1, TUBA1A, TUBA4B, TUBB4B, UCP2, UFC1, UGDH, ULK4, VCF2, VIM, VRK3, VWA3B, WDR38, WDR54, YWHAH, ZDHHC1, ZMYND12, ZNHIT2
Column: media-2.xlsx-Mock-Unnamed_4
Caption: defined by cell type (basal, ciliated ionocytes), the majority were undefined (Fig. 2B and **Supplemental table 2**)

Genes (114): AGR3, AKAP14, ALDH3B1, ARLN, BASP1, C11orf97, C12orf75, CALM1, CAPS, CAPSL, CARS1, CCDC170, CCDC33, CD59, CEACAM6, CETN2, CFAP144, CFAP251, CFAP276, CFAP90, CFAP95, CIB1, CIBAR2, CIMAP1B, CIMAP3, CIMIP1, CKB, CRIP1, CST6, CTSS, CTXN1, CYP4B1, CYSTM1, DMKN, DNAAF11, DNAI4, DNPH1, DPCD, DRC1, DRC2, DRC9, DYNLL1, DYNLRB2, DYNLT1, DYNLT2B, ECRG4, EFCAB10, ENDOG, ENKUR, EZR, FAM174A, FAM216B, FAM229B, FAM81B, HIPK1, HMGN3, HOATZ, IFT22, IFT57, IGFBP7, IK, KIF9, LIAT1, LRRC10B, LRRC23, LRRC46, LYPD2, MLF1, MORN2, MORN5, MSMB, NME5, NQO1, PIERCE1, PIGR, PLAC8, POLR2I, PPIL6, PRDX5, PRKAR1A, PSCA, PSENEN, ROPN1L, RRAD, RSPH1, RSPH4A, SAA2, SCGB1A1, SCGB3A1, SMIM22, SNTN, SPA17, SPAG16, SPAG6, SPMIP6, SRI, STMND1, STOML3, TEKT1, TMEM190, TMEM231, TPPP3, TSPAN1, TSPAN19, TSTD1, TUBA1A, TUBA4B, TUBB4B, UCP2, UFC1, VCF2, VWA3B, WDR38, WDR54
Column: media-2.xlsx-24_hpi-24_hpi
Caption: defined by cell type (basal, ciliated ionocytes), the majority were undefined (Fig. 2B and **Supplemental table 2**)

Genes (58): ACKR3, AHCY, ANXA4, ATP1B3, BMP7, CAV1, CCND2, CD109, CLDN1, CLMB, COL17A1, CSTA, DSC3, DSG3, FABP5, FAT2, FBLN1, FGFBP1, GM2A, GPC1, GPNMB, GPX2, HOMER3, HSPB1, HSPD1, IGFBP6, IL20RB, ITGA6, KRT14, KRT15, KRT17, KRT5, KRT6A, LGALS7, LGALS7B, LOXL4, MYC, PHLDA3, PKP1, PLP2, RASSF6, S100A10, S100A14, S100A2, SERPINB13, SERPINB2, SERPINB5, SFN, SH3BGRL3, SOX15, SPINK5, TIMP1, TNS4, TOMM20, TP63, TUBB6, WNT10A, YBX1
Column: media-2.xlsx-24_hpi-Unnamed_1
Caption: defined by cell type (basal, ciliated ionocytes), the majority were undefined (Fig. 2B and **Supplemental table 2**)

Genes (20): ALDH1A3, APLP2, CEACAM6, CFTR, CP, CPD, CREB3L1, CTSC, ID3, ID4, KRT18, KRT7, PRSS23, SCGB3A1, SLC26A2, SLC4A4, SLPI, TMSB4X, VMO1, XBP1
Column: media-2.xlsx-24_hpi-Unnamed_2
Caption: defined by cell type (basal, ciliated ionocytes), the majority were undefined (Fig. 2B and **Supplemental table 2**)

Genes (36): AQP3, ATP1B3, CLCA2, CLCA4, CSTA, DAPL1, FABP5, FAT2, GLTP, GPX2, HSPB1, KRT13, KRT17, KRT4, KRT5, KRT6A, LAD1, LGALS7, LGALS7B, LY6D, LYPD3, MT1X, PKP1, S100A14, S100A16, S100A2, S100A8, SDC1, SERPINB1, SERPINB13, SERPINB5, SFN, SH3BGRL3, SPINK5, SPRR1B, TRIM7
Column: media-2.xlsx-24_hpi-Unnamed_3
Caption: defined by cell type (basal, ciliated ionocytes), the majority were undefined (Fig. 2B and **Supplemental table 2**)

Genes (220): AGR3, AHSA1, AKAP14, ALDH3A1, ALDH3B1, AMZ2, ANKRD37, ANKRD65, ANKRD66, APOBEC4, APOO, ARHGAP39, ARL3, ARLN, AZIN1, B3GNT7, B9D1, B9D2, BASP1, BTBD3, C11orf97, C12orf75, C2orf81, C5orf15, CALM1, CAPS, CAPSL, CARS1, CAST, CBY1, CCDC170, CCDC181, CCDC33, CCDC60, CCDC74B, CCL15, CD59, CETN2, CFAP141, CFAP144, CFAP251, CFAP276, CFAP90, CFAP95, CIB1, CIBAR2, CIMAP1B, CIMAP3, CIMIP1, CIMIP2B, CKB, CRIP1, CST6, CSTPP1, CTSS, CTXN1, CYB561A3, CYP4B1, CYSTM1, DALRD3, DAW1, DMKN, DNAAF11, DNAAF3, DNAAF6, DNAAF8, DNAI4, DNAI7, DNPH1, DPCD, DRC1, DRC2, DRC9, DYNC2LI1, DYNLL1, DYNLRB2, DYNLT1, DYNLT2B, DYNLT4, EBNA1BP2, ECRG4, EFCAB10, EFHC2, ENDOG, ENKUR, ENPP5, ERICH5, EZR, FAM174A, FAM216B, FAM229B, FAM81B, FBXO15, FBXW9, FUZ, GET1, GPR162, GPX4, H1-2, H2AJ, HBB, HIPK1, HMGN3, HOATZ, HS3ST6, HSP90AA1, HSPBP1, IFI27, IFT22, IFT43, IFT46, IFT52, IFT57, IGFBP7, IK, IQCE, IQCK, ISCA2, JOSD2, KCNE1, KCNRG, KIF19, KIF9, KLHDC9, LAP3, LIAT1, LRRC10B, LRRC23, LRRC34, LRRC45, LRRC46, LRRC73, LRWD1, LXN, MAPRE3, MGMT, MLF1, MORN2, MORN5, MYCBP, NHLRC4, NME5, NME7, NQO1, ODAD2, ODAD4, PACRG, PAIP2, PIERCE1, PIH1D2, PITPNM1, PLAAT2, PLAAT3, PLAC8, PLEKHB1, PNMA1, POLR2I, PPIL6, PPP1R14C, PPP1R7, PRDX5, PRKAR1A, PSCA, PSENEN, RBKS, RHPN2, RIIAD1, ROPN1L, RPA3, RRAD, RRAGA, RSPH1, RSPH4A, RUVBL1, RUVBL2, SCGB2A1, SDHC, SLAIN2, SMIM22, SMYD2, SNTN, SOD1, SPA17, SPAG16, SPAG6, SPMIP6, SRI, SSB, STMND1, STOML3, STX2, STYXL1, TCTN1, TEKT1, TMEM107, TMEM190, TMEM231, TMEM254, TPPP, TPPP3, TSPAN1, TSPAN19, TSTD1, TUBA1A, TUBA4B, TUBB4B, UCP2, UFC1, UGDH, ULK4, UNC119B, VCF2, VRK3, VWA3B, WDR38, WDR54, ZDHHC1, ZMYND12, ZNF688, ZNHIT2
Column: media-2.xlsx-24_hpi-Unnamed_4
Caption: defined by cell type (basal, ciliated ionocytes), the majority were undefined (Fig. 2B and **Supplemental table 2**)

Genes (39): BPIFA2, C3, CAPN13, CD74, CEACAM6, CP, CPD, CTSC, CXCL6, GABRP, GOLM1, HLA-DMA, HLA-DPA1, HLA-DRA, HLA-DRB1, IFITM3, IGFBP5, KRT7, LYPD2, MSMB, MUC5B, PI3, PIGR, PLK2, PRSS23, RARRES1, SCGB1A1, SCGB3A1, SEC11C, SHISA2, SLC12A2, SLC4A4, SLPI, STEAP4, TGM2, TMEM45A, VMO1, XBP1, ZG16B
Column: media-2.xlsx-24_hpi-Unnamed_5
Caption: defined by cell type (basal, ciliated ionocytes), the majority were undefined (Fig. 2B and **Supplemental table 2**)

Genes (31): ANXA1, BCL2, C3, CAPN13, CXCL1, CXCL2, CXCL6, CXCL8, DUSP6, FOXP1, H3-3B, HLA-DPB1, IL1R1, JADE1, KDM6B, KRT7, KYNU, MAFF, MUC5B, NEDD4L, ODC1, PLK2, PPARGC1A, PRKAG2, PRSS23, SLC34A2, SLC4A4, SLC6A14, SOX4, STEAP4, XBP1
Column: media-2.xlsx-24_hpi-Unnamed_6
Caption: defined by cell type (basal, ciliated ionocytes), the majority were undefined (Fig. 2B and **Supplemental table 2**)

Genes (171): ACSL1, AIFM1, AKAP7, AKIP1, AKIRIN1, AKR1B1, AMACR, ANK2, ANKRD9, ANXA1, ANXA4, APLP2, APP, ARL4A, ARL6IP5, ASCL3, ATL2, ATP1A1, ATP6V0A4, ATP6V0B, ATP6V0D2, ATP6V1A, ATP6V1C2, ATP6V1F, ATP7A, BCL2, BIK, BMF, BSND, CD9, CDA, CELF2, CFTR, CGNL1, CHST15, CLCNKA, CLCNKB, CNN3, COX5B, COX7B, COXFA4, DDAH2, DHRS7, DMRT2, EFHD1, EPCAM, FAM43A, FOXI1, FOXP1, FRYL, FXYD6, GABARAPL1, GADD45G, GNA11, GOLM1, GPRC5B, GYG1, H1-0, H3-3B, HDAC2, HEPACAM2, HES6, HILPDA, HOMER3, IGF1, IGFBP5, IMPA2, INPP5B, IQGAP2, IRAG2, IRF2BPL, ITPR2, JADE1, JAM3, KCNH1, KCNMA1, KIDINS220, KLC1, KLHL23, KRT18, KRT7, KRT8, LFNG, LIMA1, LTBP2, MAF, MAN2A1, MGAT5, MIMS2, MPC1, MRPL34, MRPS26, MYO6, NCALD, NCKAP5, NEDD4L, NEURL1, NREP, NUDT16L1, OSBPL1A, PDE1C, PHB1, PLCB4, PLCG2, PLEKHF2, POSTN, PPP1R12B, PPP1R14B, PRKAG2, PSD3, PSEN2, PTK2, RALA, RARRES2, RASSF6, RCAN2, REPIN1, RFK, RNF34, RPS6KC1, RRM2B, SC5D, SCARB2, SCNN1B, SDC2, SEC11C, SEMA3C, SH3BP4, SIRT2, SKAP2, SLC12A2, SLC29A1, SLC2A12, SLC35F3, SMOC1, SNTB1, SORL1, SOX4, SP110, ST14, STAC2, STAP1, SUCLG1, SULT1C2, TBC1D1, TBC1D14, TBC1D4, TBC1D9, TFCP2L1, TFPI, TGFBR2, THBS1, TMEM51, TMEM61, TMPRSS13, TMSB4X, TMTC3, TPD52, TPM1, TRIM8, TUBB2B, TWSG1, USP53, UST, VBP1, VEGFB, VGLL4, WDR1, YTHDC1, ZDHHC3, ZNF704
Column: media-2.xlsx-24_hpi-Unnamed_7
Caption: defined by cell type (basal, ciliated ionocytes), the majority were undefined (Fig. 2B and **Supplemental table 2**)

Genes (46): AHCY, ATP1B3, CAV1, CCND2, CD109, CLDN1, COL17A1, DSC3, DSG3, FABP5, FAT2, FBLN1, FGFBP1, GM2A, GPC1, GPNMB, GPX2, HSPB1, HSPD1, IGFBP6, IL20RB, ITGA6, KRT14, KRT15, KRT17, KRT5, KRT6A, LGALS7, LGALS7B, LOXL4, MYC, PHLDA3, PKP1, PLP2, RASSF6, S100A10, S100A14, S100A2, SERPINB13, SERPINB5, SFN, SOX15, TNS4, TOMM20, TP63, WNT10A
Column: media-2.xlsx-24hpi_remdesivir-24_hpi_remdesivir
Caption: defined by cell type (basal, ciliated ionocytes), the majority were undefined (Fig. 2B and **Supplemental table 2**)

Genes (26): AQP3, CLCA2, CLCA4, COX5B, CSTA, DAPL1, FABP5, GLTP, GPX2, HSPB1, KRT18, KRT4, KRT7, KRT8, LAD1, LGALS7, LGALS7B, LY6D, S100A16, S100A2, S100A8, SDC1, SERPINB1, SPINK5, SPRR1B, TMSB4X
Column: media-2.xlsx-24hpi_remdesivir-Unnamed_1
Caption: defined by cell type (basal, ciliated ionocytes), the majority were undefined (Fig. 2B and **Supplemental table 2**)

Genes (146): AGR3, AKAP14, ALDH3B1, ANKRD37, ANKRD66, ARL3, ARLN, AZIN1, B9D1, BASP1, BPIFA2, C11orf97, C12orf75, CALM1, CAPS, CAPSL, CARS1, CCDC170, CCDC33, CD164, CD59, CETN2, CFAP144, CFAP276, CFAP90, CFAP95, CIB1, CIBAR2, CIMAP1B, CIMAP3, CIMIP1, CIMIP2B, CKB, CRIP1, CST6, CTSS, CTXN1, CYP4B1, CYSTM1, DMKN, DNAAF11, DNAAF3, DNAI4, DNAI7, DNPH1, DPCD, DRC1, DRC2, DRC9, DYNLL1, DYNLRB2, DYNLT1, DYNLT2B, ECRG4, EFCAB10, ENDOG, ENKUR, ERICH5, EZR, FAM174A, FAM216B, FAM229B, FAM81B, GET1, GNA11, GPR162, H2AJ, HIPK1, HMGN3, HOATZ, HSP90AA1, IFI27, IFT22, IFT43, IFT57, IGFBP5, IGFBP7, IK, IQCK, KIF9, LIAT1, LRRC10B, LRRC23, LRRC46, MLF1, MORN2, MORN5, MYCBP, NME5, NQO1, ODAD2, PACRG, PIERCE1, PIH1D2, PLAAT3, PLAC8, PLEKHB1, POLR2I, PPIL6, PPP1R7, PRDX5, PRKAR1A, PSCA, PSENEN, RHPN2, RIIAD1, ROPN1L, RPA3, RRAD, RSPH1, RSPH4A, RUVBL1, RUVBL2, SAA2, SHISA2, SMIM22, SNTN, SOD1, SPA17, SPAG16, SPAG6, SPMIP6, SRI, SSB, STMND1, STOML3, TCTN1, TEKT1, TMEM107, TMEM190, TMEM231, TPPP3, TSPAN1, TSPAN19, TSTD1, TUBA1A, TUBA4B, TUBB4B, UCP2, UFC1, UGDH, VCF2, VWA3B, WDR38, WDR54, ZDHHC1
Column: media-2.xlsx-24hpi_remdesivir-Unnamed_2
Caption: defined by cell type (basal, ciliated ionocytes), the majority were undefined (Fig. 2B and **Supplemental table 2**)

Genes (163): AGR3, ALDH3B1, ANKRD66, AZIN1, B3GNT7, B9D1, BASP1, C11orf97, C12orf75, C5orf15, CALM1, CAPN13, CAPS, CAPSL, CARS1, CAST, CCDC170, CCDC33, CD164, CD59, CD74, CEACAM6, CETN2, CFAP144, CFAP251, CFAP276, CFAP90, CFAP95, CIB1, CIBAR2, CIMAP1B, CIMAP3, CIMIP1, CIMIP2B, CKB, CLCN3, CP, CPD, CRIP1, CTSS, CTXN1, CYP4B1, CYSTM1, DMKN, DNAAF11, DNAAF3, DNAI4, DNAI7, DNPH1, DPCD, DRC1, DRC2, DRC9, DYNLL1, DYNLRB2, DYNLT1, DYNLT2B, DYNLT4, ECRG4, EFCAB10, EFHC2, ENDOG, ENKUR, EZR, FAM174A, FAM216B, FAM229B, FAM81B, FBXO15, FOXP1, GET1, GNA11, GOLM1, GPR162, H2AJ, HIPK1, HMGN3, HOATZ, HSPBP1, IFT22, IFT57, IGFBP5, IGFBP7, IK, IQCE, IQCK, KIF9, LIAT1, LRRC10B, LRRC23, LRRC34, LRRC46, MLF1, MORN2, MORN5, MSMB, MUC5B, MYCBP, NME5, NQO1, ODAD2, ODAD4, PACRG, PIERCE1, PIGR, PLAC8, PLEKHB1, POLR2I, PPIL6, PPP1R14C, PPP1R7, PRDX5, PRKAR1A, PRSS23, PSCA, PSENEN, RARRES1, RHPN2, ROPN1L, RRAD, RRM2B, RSPH1, RSPH4A, RUVBL1, SCGB1A1, SCGB3A1, SLAIN2, SLC26A2, SLC34A2, SLC4A4, SLPI, SMIM22, SMYD2, SNTN, SPA17, SPAG16, SPAG6, SPMIP6, STMND1, STOML3, STX2, TCTN1, TEKT1, TGM2, TMEM107, TMEM190, TMEM231, TPPP3, TSPAN1, TSPAN19, TUBA1A, TUBA4B, TUBB4B, UCP2, UFC1, UGDH, UNC119B, VCF2, VWA3B, WDR38, WDR54, XBP1, ZDHHC1
Column: media-2.xlsx-24hpi_remdesivir-Unnamed_3
Caption: defined by cell type (basal, ciliated ionocytes), the majority were undefined (Fig. 2B and **Supplemental table 2**)

Genes (51): BPIFA2, C3, CAPN13, CD74, CEACAM6, CFTR, CP, CPD, CTSC, CXCL1, CXCL6, CXCL8, EPCAM, FAM114A1, GABRP, GOLM1, HLA-DMA, HLA-DPA1, HLA-DPB1, HLA-DQA1, HLA-DRA, HLA-DRB1, HLA-DRB5, IFITM3, IGFBP5, IL1R1, KRT18, KRT7, LYPD2, MSMB, MUC5B, PI3, PIGR, PLK2, PRSS23, RARRES1, SCGB1A1, SCGB3A1, SEC11C, SHISA2, SLC12A2, SLC34A2, SLC4A4, SLC6A14, SLPI, STEAP4, TGM2, TMEM45A, VMO1, XBP1, ZG16B
Column: media-2.xlsx-24hpi_remdesivir-Unnamed_4
Caption: defined by cell type (basal, ciliated ionocytes), the majority were undefined (Fig. 2B and **Supplemental table 2**)

Genes (232): AGR3, AHSA1, AKAP14, ALDH3A1, ALDH3B1, AMZ2, ANKRD37, ANKRD65, ANKRD66, APOBEC4, APOO, ARHGAP39, ARL3, ARLN, AZIN1, B3GNT7, B9D1, B9D2, BASP1, C11orf97, C12orf75, C2orf81, C5orf15, CALM1, CAPS, CAPSL, CARS1, CAST, CBY1, CCDC170, CCDC181, CCDC33, CCDC60, CCDC74B, CCL15, CD59, CD74, CETN2, CFAP141, CFAP144, CFAP251, CFAP276, CFAP90, CFAP95, CIB1, CIBAR2, CIMAP1B, CIMAP3, CIMIP1, CIMIP2B, CKB, CRIP1, CST6, CSTPP1, CTSS, CTXN1, CYB561A3, CYP4B1, CYSTM1, DALRD3, DAW1, DMKN, DNAAF11, DNAAF3, DNAAF6, DNAI4, DNAI7, DNAL4, DNPH1, DPCD, DRC1, DRC2, DRC9, DYNC2LI1, DYNLL1, DYNLRB2, DYNLT1, DYNLT2B, DYNLT4, EBNA1BP2, ECRG4, EFCAB10, EFHC2, ENDOG, ENKUR, ENPP5, ERICH2, ERICH5, EZR, FAM174A, FAM216B, FAM229B, FAM81B, FBXO15, FBXW9, FUZ, FXYD3, GET1, GPR162, GPX4, H1-2, H2AJ, HBB, HIPK1, HLA-DPA1, HLA-DRA, HLA-DRB1, HLA-DRB5, HMGN3, HOATZ, HS3ST6, HSP90AA1, HSPBP1, IFI27, IFT22, IFT43, IFT46, IFT52, IFT57, IGFBP7, IK, IQCE, IQCH, IQCK, ISCA2, JOSD2, KCNE1, KCNRG, KIF19, KIF9, KLHDC9, LAP3, LIAT1, LRRC10B, LRRC23, LRRC34, LRRC46, LRRC73, LRWD1, LXN, MAPRE3, MGMT, MLF1, MORN2, MORN5, MTSS2, MYCBP, NHLRC4, NME5, NME7, NQO1, ODAD2, ODAD4, PACRG, PAIP2, PIERCE1, PIH1D2, PITPNM1, PLAAT2, PLAAT3, PLAAT4, PLAC8, PLEKHB1, PNMA1, POLR2I, PPIL6, PPP1R14C, PPP1R7, PRDX1, PRDX5, PRKAR1A, PSCA, PSENEN, RBKS, RHPN2, RIIAD1, ROPN1L, RPA3, RRAD, RRAGA, RSPH1, RSPH4A, RTP4, RUVBL1, RUVBL2, SAA2, SCGB2A1, SDHC, SLAIN2, SLC34A2, SMIM22, SMYD2, SNTN, SOD1, SPA17, SPAG16, SPAG6, SPMIP6, SRI, SSB, STMND1, STOML3, STX2, STYXL1, TCTN1, TEKT1, TMEM107, TMEM190, TMEM231, TMEM254, TOMM34, TPPP3, TSPAN1, TSPAN19, TSTD1, TUBA1A, TUBA4B, TUBB4B, UCP2, UFC1, UGDH, ULK4, UNC119B, VCF2, VRK3, VWA3B, WDR38, WDR54, ZDHHC1, ZMYND12, ZNF688, ZNHIT2
Column: media-2.xlsx-24hpi_remdesivir-Unnamed_5
Caption: defined by cell type (basal, ciliated ionocytes), the majority were undefined (Fig. 2B and **Supplemental table 2**)

Genes (23): ACADSB, ACSL4, ANXA1, ANXA4, CRYM, FMNL2, FRAT2, HES6, HOMER3, INPP5B, IRAG2, KDM6B, LFNG, NAV1, NREP, POU2F3, PPP1R14B, RAPGEF5, RASSF6, SKAP2, SORL1, SOX4, TUBB2B
Column: media-2.xlsx-24hpi_remdesivir-Unnamed_6
Caption: defined by cell type (basal, ciliated ionocytes), the majority were undefined (Fig. 2B and **Supplemental table 2**)

Genes (43): ALDH1A3, AQP3, C3, CAPN13, CD74, CEACAM6, CLCA2, CP, CPD, CREB3L1, CTSC, CXCL8, GABRP, HLA-A, HLA-DRA, IFITM1, IFITM3, LGALS9, LYPD2, MSMB, MT1X, MUC5B, PI3, PIGR, PLAAT4, PLK2, PRSS23, RARRES1, S100A16, SCGB1A1, SCGB3A1, SDC1, SERPINB1, SLC26A2, SLC4A4, SLC6A14, SLPI, STEAP4, TGM2, TMEM45A, VMO1, XBP1, ZG16B
Column: media-2.xlsx-48hpi-48_hpi
Caption: defined by cell type (basal, ciliated ionocytes), the majority were undefined (Fig. 2B and **Supplemental table 2**)

Genes (58): ACKR3, AHCY, ANXA4, ANXA8, ATP1B3, CAV1, CD109, CLDN1, CLMB, COL17A1, CSTA, DSC3, DSG3, FABP5, FAT2, FBLN1, FGFBP1, GM2A, GPC1, GPNMB, GPX2, HOMER3, HSPB1, HSPD1, IFI27L2, IGFBP6, IL20RB, ITGA6, KRT14, KRT15, KRT17, KRT5, KRT6A, LGALS7, LGALS7B, LOXL4, MYC, PHLDA3, PKP1, PLP2, PPP1R14B, RASSF6, S100A10, S100A14, S100A2, SERPINB5, SFN, SH3BGRL3, SOX15, SPINK5, TIMP1, TNS4, TOMM20, TP63, TUBB6, WNT10A, YBX1, ZYX
Column: media-2.xlsx-48hpi-Unnamed_1
Caption: defined by cell type (basal, ciliated ionocytes), the majority were undefined (Fig. 2B and **Supplemental table 2**)

Genes (229): AGR3, AHSA1, AKAP14, ALDH3A1, ALDH3B1, ANKRD37, ANKRD65, ANKRD66, APOBEC4, APOO, ARHGAP39, ARL3, ARLN, AZIN1, B3GNT7, B9D1, B9D2, BASP1, C11orf97, C12orf75, C2orf81, C5orf15, CALM1, CAPS, CAPSL, CARS1, CAST, CBY1, CCDC170, CCDC181, CCDC33, CCDC60, CCDC74B, CD164, CD59, CETN2, CFAP144, CFAP251, CFAP276, CFAP90, CFAP95, CIB1, CIBAR2, CIMAP1B, CIMAP3, CIMIP1, CIMIP2B, CKB, COX7B, CRIP1, CST6, CSTPP1, CTSS, CTXN1, CYB561A3, CYP4B1, CYSTM1, DALRD3, DAW1, DDAH2, DMKN, DNAAF11, DNAAF3, DNAAF6, DNAAF8, DNAI4, DNAI7, DNAL4, DNPH1, DPCD, DRC1, DRC2, DRC9, DYNC2LI1, DYNLL1, DYNLRB2, DYNLT1, DYNLT2B, DYNLT4, EBNA1BP2, ECRG4, EFCAB10, EFHC2, ENDOG, ENKUR, ENPP5, ERICH5, EZR, FAM174A, FAM216B, FAM229B, FAM81B, FBXO15, FBXW9, FOCAD, FUZ, FXYD3, GET1, GNA11, GOLM1, GPR162, GPX4, H2AJ, HBB, HIPK1, HMGN3, HOATZ, HS3ST6, HSP90AA1, HSPBP1, IFI27, IFT22, IFT43, IFT46, IFT52, IFT57, IGFBP7, IK, IQCE, IQCK, ISCA2, JOSD2, KCNE1, KCNRG, KIF19, KIF9, KLHDC9, LAP3, LIAT1, LRRC10B, LRRC23, LRRC34, LRRC45, LRRC46, LRRC73, LRWD1, LXN, LYPLA2, MAPRE3, MGMT, MLF1, MORN2, MORN5, MTSS2, MYCBP, MYO6, NAT14, NHLRC4, NME5, NME7, NQO1, ODAD2, ODAD4, PACRG, PAIP2, PIERCE1, PIH1D2, PITPNM1, PLAAT2, PLAAT3, PLAC8, PLEKHB1, PNMA1, POLR2I, PPIL6, PPP1R14C, PPP1R7, PRDX1, PRDX5, PRKAR1A, PSCA, PSENEN, RBKS, REPIN1, RHPN2, RIIAD1, ROPN1L, RPA3, RRAD, RRAGA, RSPH1, RSPH4A, RTP4, RUVBL1, RUVBL2, SAA2, SLAIN2, SMIM22, SMYD2, SNTN, SOD1, SP110, SPA17, SPAG16, SPAG6, SPMIP6, SRI, SSB, STMND1, STOML3, STX2, STYXL1, TCTN1, TEKT1, TMEM107, TMEM190, TMEM231, TMEM254, TPPP3, TSPAN1, TSPAN19, TSTD1, TUBA1A, TUBA4B, TUBB4B, UCP2, UFC1, UGDH, ULK4, UNC119B, VCF2, VRK3, VWA3B, WDR38, WDR54, ZDHHC1, ZMYND12, ZNF688, ZNHIT2
Column: media-2.xlsx-48hpi-Unnamed_2
Caption: defined by cell type (basal, ciliated ionocytes), the majority were undefined (Fig. 2B and **Supplemental table 2**)

Genes (13): AEN, AMOTL2, CXCL1, CXCL2, FNDC3B, KDM6B, KYNU, MAFF, MUC5B, ODC1, PRSS23, SLC6A14, SOX4
Column: media-2.xlsx-48hpi-Unnamed_3
Caption: defined by cell type (basal, ciliated ionocytes), the majority were undefined (Fig. 2B and **Supplemental table 2**)

Genes (59): ACKR3, ADH7, AQP3, ARL4D, ATP1B3, CA12, CAPG, CLCA2, CLCA4, CLDN1, COX5B, COX7B, COXFA4, CSTA, DAPL1, DSC3, FABP5, FAT2, FBLN1, FGFBP1, GLTP, GPC1, GPNMB, GPX2, HSPB1, IL1RN, ITGA6, JUP, KRT13, KRT15, KRT17, KRT4, KRT5, KRT6A, LAD1, LGALS7, LGALS7B, LY6D, LYPD3, MT1X, PHLDA3, PKP1, PKP3, S100A10, S100A14, S100A16, S100A2, S100A8, SDC1, SERPINB1, SERPINB13, SERPINB5, SFN, SH3BGRL3, SPINK5, SPRR1B, TIMP1, TRIM7, ZNF385A
Column: media-2.xlsx-48hpi-Unnamed_4
Caption: defined by cell type (basal, ciliated ionocytes), the majority were undefined (Fig. 2B and **Supplemental table 2**)

Genes (6): ATF3, BASP1, EZR, H1-2, H2BC5, RRAD
Column: media-2.xlsx-48hpi-Unnamed_5
Caption: defined by cell type (basal, ciliated ionocytes), the majority were undefined (Fig. 2B and **Supplemental table 2**)

Genes (51): ACKR3, ADM, AHCY, APP, CA12, CCND2, CD109, CLDN1, CLMB, COL17A1, DSC3, DSG3, DUSP6, DUSP7, FABP5, FAT2, FBLN1, FMNL2, GABARAPL1, GPNMB, HSPD1, IGFBP6, IL20RB, ITGA6, KRT14, KRT15, KRT17, KRT5, KRT6A, LGALS7, LGALS7B, LOXL4, MYC, NGFR, ODC1, PLCG2, PLEKHG3, PLP2, PPP1R13L, S100A10, S100A14, S100A2, SERPINB5, SFN, SH3BGRL3, THBS1, TIMP1, TOMM20, TP63, TUBB6, ZYX
Column: media-2.xlsx-48hpi_remdesivir-48_hpi
Caption: defined by cell type (basal, ciliated ionocytes), the majority were undefined (Fig. 2B and **Supplemental table 2**)

Paper: PMC7587775 (part 1 of 3)
